Paper: PMC12347855
Source: Rummagene, which extracts columns of genes from supplementary tables. Genes are given as human symbols even where the study used another organism, and not in the table's order.

Column: ijms-26-07297.nxml-Table_2-GENE
Genes (5): GAPDH, IGFBP1, PAQR8, PRL, ZBTB16
